Paper: PMC8390422
Gene lists read by software from the paper's tables and supplementary files (Rummagene). Names were converted to human gene symbols, whatever the organism studied; row order is not kept.

Column: 12094_2021_Article_2622.nxml--Gen
Caption: A total of **3**  PPGL susceptibility genesNF1RETVHLMEN1SDHDSDHCSDHBSDHAF2SDHATMEM127IDH1IDH2MAXFHHIF2A or EPAS1H-RASH3F3AEGLN2MDH2ATRXCSDE1MAML3IRP1SLC25A11DLST
Genes (23): EGLN2, IDH2, SDHC, ATRX, FH, MEN1, H3-3A, CSDE1, SDHA, SLC25A11, NF1, SDHB, MAX, SDHD, DLST, MDH2, IDH1, ACO1, MAML3, SDHAF2, TMEM127, VHL, RET
